Paper: PMC5478430
Gene lists read by software from the paper's tables and supplementary files (Rummagene). Names were converted to human gene symbols, whatever the organism studied; row order is not kept.

Column: v1.xml-Table_1-Biomarker_Pharmacogene
Genes (10): B4GALT2, CYP2C9, ABCB1, P2RY12, PON1, CES1, CYP2B6, PEAR1, CYP1A2, CYP3A4
